Gene lists read by software from the paper's tables and supplementary files (Rummagene). Names were converted to human gene symbols, whatever the organism studied; row order is not kept.

Genes (14): TP63, TGFBR2, CASP8, PIK3CA, FBXW7, NOTCH2, SYNE1, FAT1, PTEN, NOTCH3, CDKN2A, TP53, HRAS, NOTCH1
Column: v1.xml-Table_1-Symbol

Paper: PMC4329919
